Paper: PMC7393126
Source: Rummagene, which extracts columns of genes from supplementary tables. Genes are given as human symbols even where the study used another organism, and not in the table's order.

Column: 41398_2020_948_MOESM1_ESM.docx-5-Table_S7_Genes_that_belong_to_the_most_significant_pathway_from_Table_S5_GO_0033192_1
Caption: first three genetic principal components, and age at death (Table 2, Fig. 1a, Table **S1**)  Supplementary material
Genes (5): PPM1A PPM1F PPP3CA PPP3CB PPP3CC

Column: 41398_2020_948_MOESM1_ESM.docx-7-Table_S10_Replication_of_epigenome-wide_significant_hits_from_Story_Jovanova_et_al_2018_4_3
Caption: first three genetic principal components, and age at death (Table 2, Fig. 1a, Table **S1**)  Supplementary material
Genes (15): ARHGEF3 CCDC88B CDC42BPB EPCIP FOXK1 HPSE2 JADE2 LARS2 LPCAT1 MLLT1 MRTFA PLTP SLC16A3 TGFBRAP1 VAC14

Column: 41398_2020_948_MOESM1_ESM.docx-8-Table_S11_Replication_of_epigenome-wide_significant_hits_from_Starnawska_et_al_2019_5_3
Caption: first three genetic principal components, and age at death (Table 2, Fig. 1a, Table **S1**)  Supplementary material
Genes (9): AKT1 ATF6B ATG16L1 DAZAP2 KLK8 LIG1 MAD1L1 RGS12 SLC29A2
